Source: Rummagene, which extracts columns of genes from supplementary tables. Genes are given as human symbols even where the study used another organism, and not in the table's order.

Genes (456): PHB2 CEP128 DCTN1 PITX1 FIGNL2 NUTM2D TMPRSS2 FBLN1 PACS1 NEK11 MRPS11 IRF2BPL COLGALT1 MDM2 ACTB DDX5 ODC1 ZNF98 BASP1 FOXE3 PHKB ENAH CHD3 SH3GLB2 KLC3 PYCR1 PROC MT-ND4 CFL1 RCC1 MAPKAPK2 SMIM29 RIPOR1 HDLBP MRPS6 HDAC9 NEMP2 ZRANB3 FASN LY6E ARF1 PLEC PFKFB3 CTNNA3 LMNA HNRNPA2B1 MT-ND6 EPB41L3 GANAB FAM43B MTRF1L KNDC1 BICDL2 PPIL2 ZNF771 CYBA ANK3 RPS3 MYO1C CGA RIMKLA ATP2A2 FSCN1 FRMD4A SYP F2R ATP5F1B CTNNAL1 HIC1 CD55 EBF4 POU3F1 HRH1 ALDOA SRM PPFIA3 TRIM72 BCL7A PID1 CNTN4 MT-ND5 KRT8 PAX5 RHPN1 RTN4 SEC14L2 MT-ND4L FTH1 NREP MT-CO2 ATRIP DLK1 HM13 SDC3 TEX101 NEDD4 RPS6 MORF4L1 LAMP1 RIC8B GCOM1 YWHAE MXI1 TMSB10 PRR7 SLC37A3 PDE3A PIGT PXDN HSPB1 BAG6 EYA4 DDX39B FTL SLC9A9 CACNA1A NKX3-1 NCOR1 S100A10 NR0B1 FARSA ARHGDIA PIAS3 SIAH3 PPARA TUBB4B H1-2 PDE1C H4C5 CHCHD10 MT-CO3 RBMXL2 TAGLN2 MMP9 SLC22A31 AGO2 SHARPIN EIF4G1 HSP90AB1 ACACA RPS4X CACHD1 RPS8 RPL23 MT-ATP6 COX4I1 AAMDC PGK1 RPLP1 MROH6 EBF2 MYO1D RPLP2 RAP1B MT-CYB EML1 PAPPA ATP5MC2 DKK2 RPS5 HNRNPU IL17REL SLC6A18 MT-ND1 ARID3B VSTM2A IFNGR2 LGALS3BP HSPA8 XKR6 AJUBA CRAT STK10 HSPA5 RAD54L2 RRAS2 CFAP46 OS9 ZMYND19 GDF2 GJB3 CTSD SQSTM1 FAM81A CHLSN PGBD5 OLFM1 ALPI MATCAP2 LUC7L2 AP3D1 TUBA1B EIF5A DGAT2 XRCC5 CACNA1H S100A6 COL4A2 SLC3A2 FKBP8 OR4D2 PYM1 OPRL1 CALR CAPNS1 MT-ND3 CPLX2 ZNF703 VAT1L PRR19 DENND3 UBN2 ALG9 LAMC3 TUBGCP2 ASS1 SCAMP5 PRSS56 CEBPB INPP5A EFCAB11 NCSTN SNRNP200 TKT SMOC1 PMEPA1 RPL8 PRDX1 POLN PLSCR1 NRCAM RPSA CD44 GAPDH ANKRD11 MRPS18B USP53 PPP1R7 RPH3AL DHCR24 ENO1 RYR3 EEF1A2 ERCC1 FCN1 RPL7A SYMPK EPHB1 VAT1 ANKRD44 NME1-NME2 CDKN2A MT-CO1 VARS1 PFN1 SLC47A1 HFM1 SULT1C3 PKM DDIT4 RNASEK ANKRD30BL MT-ND2 EEF2 KCTD2 EDARADD RPL37 ACTG1 IQSEC1 RPL18 RPL37A PRKAG2 VIM CHMP4B IVNS1ABP UMOD ZNF467 FBXO45 PRRX2 TUBB RPS11 ZHX2 HSP90AA1 PTPRJ NIBAN2 TAF1D RNF182 UBE2C RNF187 SPAST SORCS3 ZNF579 RPS16 EIF3E NACC1 MYBL2 FBXL18 RPS15 RPN1 RSPO3 PRRC2A TRIM29 RPL13 LPCAT3 COX8A ADPRHL1 RPL31 NCAPH2 RPL27 HMGA2 C1GALT1C1 RAB4A CST3 DTD1 GPX4 GREM2 SCAND3 PCBD2 EIF3G TBC1D24 CTSZ NDRG4 PDE10A DPP6 PMF1-BGLAP RSPH9 MCM7 PPP2R1A SIK1 CD74 CKB RACK1 TSPO INTS7 SP3 MYZAP NCAM1 PINX1 B4GALT1 ZNF518A H3C4 HSPA1B BMP2K KDM1A YTHDC2 TRAF7 EIF4G2 ALLC LDHA ANGPTL6 ADGRE5 VKORC1L1 AKT1 FMC1 HDGF CCT5 RPL3 PKNOX2 RPL35 RPL30 HNRNPA0 MT-ATP8 PMF1 SSH1 PTBP1 MYC CIC TRIM28 TSHZ3 SREBF1 ZNF286A S100A4 KPNA2 H3C2 ILF3 TMBIM1 GALNT10 RANBP10 GRN SLC2A4RG PTMS ADRM1 LRPAP1 PARP8 PLP2 ZNF324B TFAP2C ASRGL1 GRAMD4 ANXA2 BRD3 SORCS2 ERG MYO9B DIDO1 ABCA13 BARHL1 IDH3A HLA-A DAD1 QSER1 ATP1A1 SLC5A3 HP1BP3 EGFR FEZF2 GNAS MRTFB MAPK9 CRTAP TULP1 GPI ST18 SMURF2 LMNB1 SLC25A42 OR4K15 TGFB1 TMEM200C ARHGAP26 RYR2 VSX2 USP13 HOXD1 ZNF664 BSG SLC7A5 CD320 COPG2 FLNA HMGA1 ESRP1 ARMH4 MIF ADGRG2 ACOT9 ATXN2L MTUS2 CCT3 NME2 CLU GOLPH3 SIPA1L3 SLCO5A1 PITPNM2 AGBL5 UBR5 RPL36 CFAP44 RUNX1 MAZ BST2 H1-10 ANKRD52 ACP7 RPS29
Column: TCA-11-3269-s003.xlsx-Sheet1-Table_S1_The_detailed_list_of_YTHDC2_targeted_RNAs
Caption: the POSTAR database. Subsequently, a total of 640 YTHDC2 targeted RNAs were identified (Table **S1**)  Table S1 The detailed list of YTHDC2 targeted RNAs  Click here for additional data file

Genes (444): RBMXL2 F2R PITPNM2 SIPA1L3 PPP1R7 RPL18 ANK3 MCM7 ANGPTL6 SIAH3 ZNF771 TMPRSS2 ODC1 GOLPH3 CRAT TSPO SYP INTS7 SLC25A42 FMC1 BST2 RAP1B HNRNPA2B1 PDE3A HFM1 HLA-A HDAC9 MAZ ADRM1 TRAF7 TMBIM1 CIC RTN4 RPS16 ANKRD11 SMIM29 RPLP1 PYM1 ACTG1 PHKB ALLC ATP2A2 TUBB SIK1 RHPN1 ABCA13 NEMP2 ST18 RSPO3 ALDOA SNRNP200 SLC5A3 CTNNAL1 LDHA DDX39B EPHB1 ATRIP EML1 S100A10 GPX4 VKORC1L1 SULT1C3 ATP1A1 XRCC5 KRT8 HM13 EDARADD SHARPIN RNASEK EIF4G1 LRPAP1 HOXD1 NREP IDH3A RAB4A GAPDH RANBP10 COX4I1 TBC1D24 PRDX1 NCOR1 RIMKLA EIF3E SRM S100A6 SORCS3 PROC SYMPK CPLX2 ZNF467 MDM2 FCN1 COLGALT1 ZNF98 CTSZ UMOD CRTAP NOTCH2NLA RPL3 RUNX1 PINX1 RSPH9 SLC47A1 ZNF703 VAT1 NME2 NIBAN2 XKR6 NDRG4 DCTN1 PMF1-BGLAP VARS1 SSH1 PTBP1 SMURF2 DPP6 CDKN2A PAPPA MTRF1L BARHL1 NRCAM MYBL2 PLSCR1 SLCO5A1 RPS11 ACP7 ASRGL1 NME1-NME2 EPB41L3 DLK1 IQSEC1 GANAB PPFIA3 CNTN4 RPL31 ARID3B B4GALT1 CHMP4B LAMP1 RPN1 RPL23 RIPOR1 TGFB1 EBF4 RYR2 KDM1A FASN INPP5A AJUBA ALPI RPL27 OS9 FAM43B UBE2C SLC9A9 CTSD HDGF AGBL5 EFCAB11 CLU NR0B1 EEF1A2 RPS4X RPS3 PFKFB3 RPL37 NCAPH2 MIF GJB3 PRKAG2 POU3F1 FLNA CKB PYCR1 MAPK9 PTPRJ LGALS3BP VSX2 CEBPB MRPS6 GRN SH3GLB2 ZNF324B MXI1 PDE1C PRR7 POLN RPH3AL SEC14L2 S100A4 PGK1 CACHD1 VIM TMSB10 ARHGDIA HSPB1 ATP5F1B CHD3 DTD1 ANKRD52 CD320 COPG2 MORF4L1 EIF5A RPL37A RRAS2 PPIL2 GREM2 PRRC2A RPL13 CFAP44 FOXE3 FTH1 EBF2 CACNA1A TULP1 RPS5 MAPKAPK2 TUBB4B MYO9B RCC1 BASP1 SCAMP5 TRIM29 MTUS2 SMOC1 BAG6 CHLSN HSPA5 GCOM1 ANXA2 ANKRD30BL GNAS ATP5MC2 MRPS11 H4C5 FSCN1 BRD3 SLC22A31 FKBP8 CHCHD10 MYO1D CALR FARSA ERCC1 YWHAE EGFR TFAP2C DGAT2 CD55 PDE10A TEX101 CD44 ZNF286A PARP8 IFNGR2 PGBD5 ADGRE5 RPL35 RPS8 LPCAT3 FEZF2 RPS29 HMGA1 RACK1 ZHX2 RPSA FBLN1 SLC6A18 MYZAP NEDD4 AP3D1 TUBGCP2 AGO2 PIGT PLEC HSPA8 FTL SREBF1 ANKRD44 MARCHF6 KLC3 H1-2 DIDO1 H1-10 LMNA ACACA FBXL18 RPS15 ZNF579 DHCR24 BCL7A MYC ATXN2L PAX5 TAF1D ENO1 PFN1 COX8A ZMYND19 FBXO45 USP53 ASS1 HP1BP3 ZNF518A HSP90AA1 GDF2 DKK2 TMEM200C TSHZ3 RNF187 DENND3 AAMDC SLC2A4RG SP3 TUBA1B ZNF664 EIF4G2 UBN2 EEF2 CFAP46 PPP2R1A TKT HSPA1B ARF1 NKX3-1 CD74 TRIM28 ACOT9 CYBA SLC3A2 ARMH4 BMP2K VAT1L NCSTN H3C4 PKNOX2 DDX5 KCTD2 CST3 IL17REL UBR5 NUTM2D HMGA2 RPL36 RPL8 PHB2 HNRNPU HIC1 MYO1C CCT3 PRR19 LMNB1 DDIT4 AKT1 KPNA2 SQSTM1 PLP2 MATCAP2 SCAND3 PITX1 ILF3 CAPNS1 KNDC1 QSER1 FRMD4A HNRNPA0 RPLP2 NCAM1 PKM CACNA1H TRIM72 COL4A2 ERG ADPRHL1 FIGNL2 LAMC3 CEP128 LY6E RPL30 PXDN VSTM2A MROH6 OLFM1 SORCS2 OR4K15 PRRX2 EIF3G SDC3 ARHGAP26 MMP9 LUC7L2 RNF182 ENAH TAGLN2 CCT5 FAM81A PTMS PACS1 IRF2BPL C1GALT1C1 PMEPA1 OR4D2 MRTFB NACC1 OPRL1 NEK11 BICDL2 ADGRG2 RIC8B ALG9 ESRP1 PIAS3 YTHDC2 ACTB ZRANB3 MRPS18B HSP90AB1 SLC7A5 CGA HRH1 EYA4 SLC37A3 PCBD2 RYR3 GRAMD4 DAD1 BSG PRSS56 RPS6 RAD54L2 RPL7A GALNT10 PID1 GPI STK10 CFL1 IVNS1ABP PMF1 HDLBP SPAST PPARA USP13 CTNNA3
Column: TCA-11-3269-s003.xlsx-Sheet1-Unnamed_1
Caption: the POSTAR database. Subsequently, a total of 640 YTHDC2 targeted RNAs were identified (Table **S1**)  Table S1 The detailed list of YTHDC2 targeted RNAs  Click here for additional data file

Paper: PMC7606000
